Paper: PMC3620960
Gene lists read by software from the paper's tables and supplementary files (Rummagene). Names were converted to human gene symbols, whatever the organism studied; row order is not kept.

Column: v1.xml-Table_1-Symbol
Genes (7): CCNE1 DDX20 GFRA1 KPNA2 PARP1 PTPN1 SRSF2
